Source: Rummagene, which extracts columns of genes from supplementary tables. Genes are given as human symbols even where the study used another organism, and not in the table's order.

Genes (100): MEF2A, SP4, ZNF324, MXD4, MEF2C, YBX3, MYOG, ZBTB45, PPARD, SREBF1, BHLHE40, SAFB, PRR12, USF3, JUND, ZNF784, TEAD4, RXRA, ZBTB16, E4F1, REXO4, NFIX, MAZ, NR1H2, EGR1, FOXJ2, ZNF362, ZNF703, TEAD3, PREB, ZNF768, DPF3, ZNF592, CUX1, GATAD2A, MXI1, ZNF672, MLXIP, ZNF777, E2F4, ZNF629, HIC1, TP53, KCMF1, ATF6B, AEBP1, TBX15, RXRB, GLIS2, GLYR1, MYOD1, MAFK, MAFG, SKI, ZNF598, FOXK2, THAP4, FOXP4, ZNF384, ZNF219, MYF6, NFIC, SRCAP, SRF, KMT2B, MYC, ZBTB42, TCF3, STAT5A, RBCK1, FOXO3, KLF10, ATF7, CXXC1, GTF2I, ZNF865, SNAPC2, GATA2, ZBED1, SIX5, ZNF142, BAZ2A, ZNF282, SIX1, MEF2D, IRF3, RORC, PCGF2, SIX4, ZNF692, MAFA, KLF9, ZBTB43, ZBTB7A, NFE2L1, ATOH8, ZBTB9, ESRRA, CEBPB, REPIN1
Column: mmc4.xlsx-vehicle_vs_AC_1mg_annotated_NEW-TF
Caption: Supplementary File 4. Transcription factor target enrichment analysis. The top 100 enriched transcription factors for the list of differentially expressed genes are shown (Supplementary Table 1). “TF” shows the gene symbol of the enriched transcription factor, “Score” represents the relevancy of the transcription factor (with lower scores representing more relevance), “library” shows the ChEA3 libraries used to infer the relevance of the transcription factor, and “Overlapping genes” shows the differentially expressed genes targeted by that transcription factor

Paper: PMC9772790
